Gene lists read by software from the paper's tables and supplementary files (Rummagene). Names were converted to human gene symbols, whatever the organism studied; row order is not kept.

Genes (8): SORD, LRRC8D, MYC, YTHDF3, PRKAR1A, CCDC137, NDRG4, TDG
Column: v1.xml-Table_1-Gene

Genes (7): NPIPA7, EEF1G, SORD, LRRC8D, YTHDF3, TDG, HNRNPA1L2
Column: v1.xml-Table_3-Gene_Name

Genes (10): PBX2, BRD3OS, MYC, CLCN5, NDRG4, CCDC137, PRKAR1A, HIPK1, DCPH1, GNA11
Column: v1.xml-Table_4-Gene_Name

Paper: PMC10388705
